Source: Rummagene, which extracts columns of genes from supplementary tables. Genes are given as human symbols even where the study used another organism, and not in the table's order.

Genes (5): SLC12A3, STK39, SLC12A1, OSR1, SLC12A2
Column: supp_ddv185_ddv185supp.pdf-1-Symbol; supp_ddv185_ddv185supp.pdf-1-Protein
Caption: Supplementary Data

Paper: PMC4512625
